Paper: PMC9248364 (part 2 of 2)
Source: Rummagene, which extracts columns of genes from supplementary tables. Genes are given as human symbols even where the study used another organism, and not in the table's order.

Column: NIHMS1816591-supplement-4.xlsx-Sheet1-Gene_Symbol
Caption: cells. We quantified 1,206 proteins overlapping in both cell lines (Figures 3A–3C and S3A; **Tables S3**)
Genes (1581): A2ML1, AAMDC, AARS1, ABCB1, ABCC1, ABCC4, ABCD3, ABCE1, ABCF1, ABCF2, ABI1, ABI2, ABLIM1, ACACA, ACACB, ACAT1, ACAT2, ACBD3, ACLY, ACP1, ACSL4, ACTA2, ACTB, ACTG1, ACTN1, ACTN4, ACTR1A, ACTR2, ACTR3, ADAM10, ADAM15, ADAM17, ADAM9, ADD1, ADGRL2, ADH5, ADO, ADPGK, ADRM1, ADSL, ADSS2, AFDN, AGFG1, AHCY, AHCYL1, AHI1, AHNAK, AHSA1, AIMP1, AIMP2, AIP, AKAP1, AKAP12, AKR1B1, ALDH2, ALDH3A2, ALDH9A1, ALDOA, ALDOC, ALG6, ALG8, ALMS1, AMMECR1, AMOT, AMOTL1, ANK3, ANO6, ANXA1, ANXA11, ANXA2, ANXA5, ANXA6, ANXA7, AP1B1, AP1M1, AP2B1, AP2M1, AP3B1, AP3D1, APEH, APEX1, APLP2, APMAP, APOD, APP, ARAP1, ARF3, ARF4, ARF5, ARF6, ARFGAP1, ARFGAP3, ARFIP2, ARHGAP12, ARHGAP5, ARL6IP4, ARPC2, ASIC1, ASNS, ASPH, ATF6, ATG3, ATG4B, ATIC, ATL2, ATP11C, ATP13A1, ATP13A3, ATP1A1, ATP1B3, ATP2A2, ATP2B1, ATP2B4, ATP5F1A, ATP5F1B, ATP5F1D, ATP5MC2, ATP5MG, ATP5PB, ATP6AP1, ATP6AP2, ATP6V0A1, ATP6V1A, ATP6V1G1, ATXN10, ATXN2L, AURKAIP1, AZGP1, BAG2, BAG3, BAIAP2, BAIAP2L1, BASP1, BAZ1B, BCAP29, BCAP31, BCAR1, BCAS2, BCAT1, BCLAF1, BCR, BDH2, BLMH, BRAF, BRI3BP, BROX, BSG, BTD, BTF3, BUB1B, BUB3, BZW1, C1QBP, C1orf115, C1orf21, C1orf35, C4orf50, CACYBP, CAD, CALD1, CALM1, CALML3, CALR, CALU, CAND1, CANX, CAP1, CAPRIN1, CAPZA1, CAPZB, CARM1, CARS1, CASK, CAST, CAT, CBL, CBR1, CBS, CBX3, CC2D1A, CCDC134, CCDC47, CCDC50, CCDC6, CCDC71, CCDC8, CCDC86, CCNB1, CCT2, CCT3, CCT4, CCT5, CCT6A, CCT7, CCT8, CD151, CD2AP, CD47, CD63, CD81, CD9, CDC37, CDC42, CDC42BPA, CDC50A, CDH2, CDK1, CDK4, CDS2, CDSN, CDV3, CEBPZ, CEP55, CERS2, CFL1, CHD3, CHD4, CHID1, CHMP5, CHORDC1, CHPF2, CHTOP, CIAPIN1, CISD2, CITED1, CKAP2, CKAP4, CKAP5, CKB, CLASP2, CLCC1, CLCN3, CLIC1, CLIC4, CLINT1, CLPTM1, CLPTM1L, CLTA, CLTB, CLTC, CMBL, CMPK1, CMSS1, CNBP, CNN2, CNN3, CNNM4, CNOT1, CNOT12, CNPY3, COBLL1, COL4A2, COL6A1, COLGALT1, COPA, COPB1, COPS3, CORO1C, CORO7, COTL1, COX15, COX17, COX5B, COX6B1, COXFA4, CPD, CPE, CPNE3, CPPED1, CPSF1, CPSF7, CRELD2, CRK, CRKL, CRTAP, CS, CSDE1, CSE1L, CSK, CSNK1A1, CSNK1G3, CSRP2, CST6, CTNNA1, CTNNAL1, CTNNB1, CTNND1, CTPS1, CTSB, CTSC, CTSV, CTTN, CTU1, CUL3, CUL4B, CXADR, CYBA, CYFIP1, CYFIP2, CYP27B1, CYP51A1, CYSTM1, DAG1, DARS1, DBN1, DBNL, DCAKD, DCBLD2, DCLRE1A, DCTN2, DDB1, DDOST, DDX1, DDX17, DDX18, DDX20, DDX21, DDX24, DDX39B, DDX3X, DDX46, DDX5, DDX54, DEK, DENR, DHRS7, DHX30, DHX36, DHX38, DHX9, DIAPH1, DIP2A, DIP2B, DIS3, DKC1, DLAT, DLD, DLG1, DLGAP5, DMD, DNAH17, DNAJA1, DNAJA2, DNAJB1, DNAJB11, DNAJB12, DNAJC10, DNAJC11, DNAJC16, DNAJC21, DNAJC25, DNAJC3, DNAJC5, DNAJC8, DNAJC9, DNM2, DNMT1, DOCK11, DOP1A, DPYSL5, DRG1, DSC2, DSG2, DST, DSTN, DTNA, DUSP3, DVL2, DYNC1H1, DYNC1LI1, DYNLL1, EBNA1BP2, ECE1, ECHS1, EEA1, EEF1B2, EEF1D, EEF1E1, EEF1G, EEF2, EFHD1, EFNB1, EFTUD2, EGFR, EGLN1, EHBP1, EHD1, EHD4, EIF1AX, EIF2A, EIF2D, EIF2S1, EIF2S2, EIF2S3, EIF3A, EIF3B, EIF3CL, EIF3D, EIF3E, EIF3G, EIF3H, EIF3I, EIF3J, EIF3L, EIF4A1, EIF4A3, EIF4B, EIF4EBP1, EIF4G1, EIF4G3, EIF4H, EIF5A, EIF5B, ELAVL1, ELOB, ELP1, EMC1, EMC7, EMD, EMILIN3, EML4, ENAH, ENO1, ENPP1, ENSA, EPB41, EPB41L2, EPB41L3, EPB41L5, EPHB2, EPHB4, EPN1, EPRS1, EPS15L1, EPS8, ERBB2, ERBIN, ERC1, ERCC6L, ERGIC1, ERH, ERLEC1, ERLIN1, ERLIN2, ERO1A, ERP29, ERP44, ESD, ETF1, ETFA, ETFB, EWSR1, EXT2, EZR, FABP5, FADS1, FADS2, FAF2, FAM120B, FAM133B, FAM168A, FARP2, FARSB, FASN, FAT1, FAU, FBL, FBN2, FBRSL1, FDFT1, FDPS, FEN1, FERMT2, FHL1, FKBP10, FKBP14, FKBP1A, FKBP2, FKBP3, FKBP4, FKBP7, FKBP9, FLNA, FLNB, FLNC, FLOT1, FLOT2, FLVCR1, FMR1, FSCN1, FTSJ3, FUBP1, FUCA2, FUNDC2, FUS, FXR1, G6PD, GAB1, GABARAPL1, GALNT13, GALNT2, GALNT7, GANAB, GAPDH, GAPVD1, GAREM1, GART, GBA1, GBF1, GCLM, GCN1, GDE1, GDI1, GDI2, GEMIN5, GGCT, GGCX, GHITM, GIGYF2, GIPC1, GJA1, GLA, GLB1, GLG1, GLIPR1L1, GLOD4, GLRX3, GLUD1, GLUL, GM2A, GMFB, GMPS, GNA11, GNAI2, GNAI3, GNAQ, GNAS, GNB2, GNB4, GNL3, GNS, GOLGA2, GOLGA5, GOLGA6L2, GOLIM4, GOPC, GOT1, GOT2, GPATCH4, GPATCH8, GPC4, GPHN, GPI, GPM6B, GPR179, GPR50, GPRC5B, GPRIN1, GPX4, GPX8, GRB2, GRHPR, GRIPAP1, GRN, GSPT1, GSR, GSTO1, GSTP1, GTPBP1, GTPBP4, GXYLT1, H1-0, H1-2, H1-3, H1-4, H1-5, H2AC7, H2AZ2, H2BC18, H2BC3, H3C1, H4C1, HACD3, HADHA, HADHB, HARS1, HBB, HBS1L, HCCS, HDAC2, HDGF, HDLBP, HEPACAM2, HEXA, HEXB, HGS, HIP1R, HK2, HLA-B, HLA-C, HLCS, HM13, HMGA1, HMGA2, HMGB1, HMGB3, HMGCR, HMGCS1, HMMR, HMOX2, HNRNPA0, HNRNPA1, HNRNPA2B1, HNRNPA3, HNRNPAB, HNRNPC, HNRNPD, HNRNPDL, HNRNPH1, HNRNPH3, HNRNPK, HNRNPL, HNRNPM, HNRNPR, HNRNPU, HNRNPUL1, HNRNPUL2, HP, HPRT1, HS6ST2, HSD17B10, HSD17B11, HSD17B12, HSP90AA1, HSP90AB1, HSP90B1, HSPA1A, HSPA4, HSPA4L, HSPA5, HSPA8, HSPA9, HSPB1, HSPBP1, HSPD1, HSPE1, HSPH1, HTATSF1, HUWE1, HYOU1, IARS1, IDE, IFNGR1, IGF1R, IGF2BP1, IGF2BP2, IGF2R, IKBIP, IL17RA, IL36G, ILF2, ILF3, IMPDH2, INTS7, IPO7, IPO9, IQGAP1, IQGAP2, IQGAP3, IRS4, IST1, ITGA4, ITGB1, ITPA, ITPR2, ITSN1, JAK1, JCHAIN, KARS1, KCTD12, KHDRBS1, KHSRP, KIDINS220, KIF11, KIF14, KIF23, KIRREL1, KLC1, KLRG2, KNOP1, KPLCE, KPNA1, KPNA2, KPNA4, KPNB1, KRI1, KRR1, KTN1, LACRT, LAMB1, LAMC1, LAMTOR1, LANCL1, LAP3, LARP1, LARP4, LARS1, LASP1, LATS1, LBR, LCN2, LDHA, LDHB, LETM1, LGALS3, LIMA1, LIN7A, LLPH, LMAN1, LMAN2, LMAN2L, LMF2, LMNA, LMNB1, LMO7, LPCAT3, LPP, LRCH2, LRP1, LRPAP1, LRPPRC, LRRC15, LRRC59, LRRFIP1, LSM3, LSR, LTA4H, LTF, LUC7L, LUC7L3, LUZP1, LYN, LYPD4, LYZ, MACROH2A1, MACROH2A2, MAGED2, MAGOHB, MAGT1, MAN2B1, MANF, MAP1B, MAP4, MAP7D3, MAPK1, MAPK8, MAPKAPK3, MAPRE1, MAPRE2, MARCKS, MARK1, MARK2, MAST4, MAT2A, MATR3, MCCC1, MCFD2, MCM3, MCM4, MCM5, MDH1, MDH2, MESD, METAP1, METTL2A, METTL9, MGRN1, MGST1, MGST2, MGST3, MIA3, MIMS2, MINPP1, MKI67, MLEC, MOGS, MOXD1, MPP1, MPP7, MPRIP, MPST, MPZL1, MRPL2, MRPL20, MRPL34, MRPL35, MRPL36, MRPL43, MRTO4, MSMO1, MSN, MST1R, MT-CO2, MTAP, MTCH1, MTCH2, MTDH, MTHFD1, MTPN, MUCL1, MVB12A, MYBBP1A, MYCBP2, MYDGF, MYH10, MYH3, MYH9, MYL6B, MYO10, MYO1B, MYO1C, MYO1E, MYO6, NAA15, NAA50, NACA, NAGA, NAGLU, NAMPT, NARS1, NASP, NCAPD2, NCAPH, NCBP1, NCCRP1, NCK1, NCK2, NCKAP1, NCLN, NCSTN, NDC1, NDUFA9, NDUFB10, NDUFB11, NDUFB3, NDUFB5, NDUFB6, NEBL, NECTIN2, NECTIN3, NEDD8, NEFM, NENF, NHERF1, NHLRC2, NIBAN2, NID1, NID2, NIFK, NKAP, NME2, NNT, NOC2L, NOC3L, NOL7, NOL9, NOLC1, NOMO1, NOMO2, NONO, NOP14, NOP2, NOP56, NOP58, NOTCH2, NOVA2, NPC1, NPEPPS, NPM1, NRAS, NRDC, NSDHL, NSF, NT5DC1, NUCB1, NUCB2, NUCKS1, NUCLEOLIN, NUDC, NUDT1, NUDT21, NUDT5, NUMB, NUP133, NUP153, NUP205, NUP210, NUP98, NUS1, OCLN, OGA, OLA1, ORMDL2, OS9, OSBP, OSTC, OTUB1, P3H1, P3H4, P4HA1, P4HA2, P4HB, PA2G4, PABPC1, PABPC4, PACSIN2, PAG1, PAICS, PAK4, PALLD, PALM2AKAP2, PANK4, PAPSS1, PARK7, PARP1, PC, PCBP1, PCBP2, PCCA, PCDH7, PCDH9, PCDHGA5, PCM1, PCMT1, PCNA, PCNT, PCYOX1, PDAP1, PDCD5, PDCD6IP, PDE12, PDIA3, PDIA4, PDIA5, PDIA6, PDLIM1, PDLIM3, PDZD2, PEBP1, PEDS1, PEF1, PEX5, PFAS, PFKL, PFN1, PGAM1, PGK1, PGM2, PGRMC1, PGRMC2, PHB1, PHB2, PHF10, PHGDH, PHLDB2, PI4KA, PICALM, PIGG, PIGK, PIGS, PIGT, PIK3C2A, PIK3C3, PIK3CB, PIK3R1, PIP, PIP5K1A, PITHD1, PITPNB, PKM, PKN2, PKP2, PLCB3, PLCG1, PLCH1, PLD3, PLEC, PLEKHA5, PLEKHA7, PLIN3, PLOD1, PLOD2, PLOD3, PLS1, PLS3, PLSCR1, PLXNA1, PLXNB2, PM20D2, PMM2, PNISR, PNN, POF1B, POGLUT1, POGLUT3, POLR2A, POLR2B, POTEE, PPA1, PPAT, PPFIA1, PPFIBP1, PPIA, PPIB, PPID, PPP1CC, PPP1R12A, PPP1R2B, PPP1R9A, PPP1R9B, PPP2CA, PPP2R1A, PPP3CA, PPP5C, PRAF2, PRDX1, PRDX2, PRDX3, PRDX4, PRDX5, PRDX6, PREP, PRKAA2, PRKACA, PRKAR1A, PRKCSH, PRKD1, PRKDC, PRMT1, PRMT3, PRMT5, PRP4K, PRPF19, PRPF38B, PRPF40A, PRPF8, PRPSAP1, PRR22, PRRC2A, PRRC2C, PRSS3, PRXL2A, PSAP, PSAT1, PSIP1, PSMA1, PSMA3, PSMA4, PSMA5, PSMA6, PSMA7, PSMB4, PSMB5, PSMB6, PSMB7, PSMC1, PSMC2, PSMC3, PSMC4, PSMC5, PSMC6, PSMD1, PSMD10, PSMD2, PSMD3, PSME1, PSME2, PSMG1, PTBP1, PTDSS1, PTGES3, PTGS2, PTK7, PTMS, PTPN1, PTPN11, PTPN13, PTPN14, PTPN23, PTPRF, PUS1, PYGL, PZP, QPCTL, RAB10, RAB11B, RAB13, RAB14, RAB1A, RAB35, RAB5C, RAB7A, RABGAP1L, RABGGTB, RAC1, RACGAP1, RACK1, RAD23B, RAI14, RALA, RALB, RALBP1, RAN, RANBP1, RANBP2, RANGAP1, RAP1A, RAP2B, RAPGEF6, RAPH1, RARS1, RASA1, RBBP4, RBBP6, RBBP7, RBM14, RBM39, RBM4, RBMX, RCC2, RCN1, RCN2, RDX, REEP4, REEP5, REL, RFC2, RHEB, RHOA, RHOG, RICTOR, RIOK1, RLIG1, RNH1, RNPS1, RO60, ROBO1, ROCK1, ROCK2, ROR2, RP2, RPA2, RPL10, RPL10A, RPL11, RPL12, RPL13, RPL13A, RPL14, RPL15, RPL17, RPL18, RPL18A, RPL19, RPL21, RPL22, RPL23, RPL23A, RPL24, RPL26, RPL27, RPL27A, RPL28, RPL29, RPL3, RPL31, RPL32, RPL34, RPL35, RPL35A, RPL36, RPL36A, RPL37, RPL4, RPL5, RPL6, RPL7, RPL7A, RPL7L1, RPL8, RPL9, RPLP2, RPN1, RPN2, RPS11, RPS12, RPS13, RPS14, RPS15, RPS15A, RPS16, RPS18, RPS19, RPS2, RPS20, RPS21, RPS23, RPS24, RPS25, RPS26, RPS27A, RPS27L, RPS3, RPS3A, RPS4X, RPS5, RPS6, RPS7, RPS8, RPS9, RPSA, RRAS2, RRBP1, RRM1, RRP1, RRP12, RRP1B, RRS1, RSL1D1, RSRC1, RTCB, RTN3, RTN4, RUVBL1, RUVBL2, RYR2, SBDS, SBSN, SC5D, SCAF1, SCAMP3, SCARB1, SCD, SCD5, SCGB1D2, SCGB2A1, SCGB2A2, SCPEP1, SCRIB, SCRN2, SCRN3, SCUBE3, SDF4, SDK2, SEC13, SEC23A, SEC24C, SEC31A, SEC61A1, SEC61B, SEC63, SEL1L, SERBP1, SERINC3, SERPINA12, SERPINB5, SERPINH1, SET, SF3A1, SF3B1, SF3B2, SF3B3, SF3B4, SFN, SFPQ, SFXN4, SGTA, SH3GL1, SH3GLB1, SH3PXD2B, SHC1, SIGMAR1, SKA3, SKP1, SLC12A2, SLC16A1, SLC19A1, SLC1A3, SLC1A5, SLC20A1, SLC20A2, SLC25A3, SLC25A4, SLC25A5, SLC29A1, SLC2A1, SLC33A1, SLC38A1, SLC38A2, SLC39A1, SLC39A10, SLC39A6, SLC3A2, SLC4A7, SLC6A15, SLC6A8, SLC7A1, SLC7A2, SLC7A5, SLC9A6, SLITRK5, SLK, SMAD5, SMARCA5, SMARCC1, SMC1A, SMC2, SMC4, SNAP23, SNAP29, SNCA, SND1, SNRNP200, SNRNP70, SNRPC, SNRPD1, SNRPD2, SNU13, SNW1, SNX1, SNX27, SNX6, SNX9, SOAT1, SOD1, SON, SORD, SOS1, SOX11, SPAG9, SPART, SPCS1, SPCS2, SPCS3, SPRR1B, SPRR2G, SPRR4, SPTAN1, SPTBN1, SREBF2, SRGAP2, SRI, SRL, SRM, SRP14, SRP72, SRPK1, SRPRB, SRRM1, SRRM2, SRRT, SRSF1, SRSF11, SRSF2, SRSF6, SRSF7, SSB, SSBP1, SSR1, SSR4, ST13, STAM, STAM2, STAT1, STAT5A, STAU1, STIP1, STK10, STK24, STMN1, STRAP, STT3A, STT3B, STUB1, STX12, STX7, STXBP3, SUCO, SUGT1, SUMO1, SUMO3, SUN1, SUPT16H, SURF6, SUSD5, SYAP1, SYNCRIP, TACC3, TAGLN2, TAOK1, TAOK3, TARDBP, TARS1, TAX1BP3, TBC1D10B, TBC1D4, TBL3, TCOF1, TCP1, TECR, TES, TFAM, TFG, TFRC, THOC3, THOP1, THRAP3, THUMPD3, TIAL1, TIAM1, TICAM2, TIMMDC1, TIPRL, TJP1, TJP2, TK1, TKT, TLE4, TLN1, TM9SF2, TM9SF3, TM9SF4, TMED10, TMED2, TMED3, TMED4, TMED9, TMEM109, TMEM165, TMEM205, TMEM263, TMEM33, TMEM43, TMPO, TMTC3, TMUB1, TMX1, TMX2, TMX3, TNIK, TNPO1, TOLLIP, TOP1, TOP2B, TOR1A, TOR1AIP1, TOR1AIP2, TOR1B, TOR3A, TP53BP2, TPI1, TPM3, TPT1, TRAM1, TRAP1, TRIM25, TRIM28, TRIP6, TSG101, TSLIG3A, TSPAN3, TSPAN6, TSPO, TSR1, TTC1, TTC13, TTC17, TTC4, TTK, TUBA1C, TUBA4A, TUBB, TUBB2A, TUBB4B, TUFM, TUT4, TWF1, TXLNA, TXLNG, TXN, TXNDC11, TXNDC12, TXNDC15, TXNDC16, TXNDC5, TXNRD1, U2AF2, U2SURP, UAP1, UBA1, UBA6, UBAP2, UBAP2L, UBASH3B, UBE2K, UBE2M, UBE2NL, UBE2O, UBL5, UFC1, UGGT1, UGGT2, UGP2, UPF1, UQCRQ, USP10, USP14, USP15, USP19, USP24, USP5, USP6NL, USP9X, UTP20, UTRN, VAMP7, VAPB, VARS1, VASP, VBP1, VCAN, VCL, VCP, VDAC1, VDAC2, VDAC3, VIM, VKORC1, VPS29, VPS35, VPS37B, VPS37C, VTA1, WASF1, WASL, WBP2, WDR1, WDR44, WDR6, WDR77, WIPF2, WIPI2, WLS, WNK1, XRCC5, XRCC6, XXYLT1, YARS1, YBX1, YBX3, YES1, YKT6, YTHDC2, YWHAB, YWHAE, YWHAG, YWHAH, YWHAQ, YWHAZ, ZC3H15, ZC3H18, ZC3HAV1, ZCCHC17, ZDHHC5, ZFYVE16, ZFYVE9, ZMPSTE24, ZNF138, ZNF638, ZRANB1, ZYX

Column: NIHMS1816591-supplement-8.xlsx-Sheet1-Gene_Symbol
Caption: of TFG in the proximity of EGFR (Figures 4B and 4C; Tables S6 and **S7**)
Genes (2275): AAAS, AAK1, AAMDC, AARS1, AARSD1, ABCB1, ABCB11, ABCB7, ABCC1, ABCC4, ABCC5, ABCD1, ABCD3, ABCE1, ABCF1, ABCF2, ABHD12, ABI1, ABI2, ABL2, ABRAXAS2, ACACA, ACACB, ACAT2, ACBD3, ACIN1, ACLY, ACO2, ACOT7, ACP1, ACSL3, ACTA2, ACTB, ACTG1, ACTL6A, ACTN1, ACTN4, ACTR1A, ACTR2, ACTR3, ADAM10, ADAM15, ADAM17, ADAM9, ADAMTS1, ADD1, ADD3, ADGRL1, ADGRL2, ADH5, ADI1, ADIPOR1, ADK, ADO, ADPGK, ADRM1, ADSL, ADSS2, AFAP1, AFDN, AFG2A, AGFG1, AGL, AHCY, AHCYL1, AHNAK, AHNAK2, AHSA1, AIFM1, AIMP1, AIMP2, AIP, AK2, AKAP1, AKAP11, AKAP12, AKAP13, AKAP8, AKAP8L, AKR1B1, ALCAM, ALDH18A1, ALDH1A2, ALDH2, ALDH3A2, ALDH9A1, ALDOA, ALDOC, ALG13, ALG6, ALG8, ALOX12B, ALYREF, AMOT, AMPD2, ANKFY1, ANKHD1, ANKRD36, ANKS1A, ANLN, ANP32A, ANP32E, ANXA1, ANXA11, ANXA2, ANXA5, ANXA6, ANXA7, AP1B1, AP1G1, AP1M1, AP2A1, AP2B1, AP2M1, AP3B1, AP3D1, APC, APEH, APEX1, APH1A, API5, APLP2, APOOL, APP, APRT, ARCN1, ARF3, ARF4, ARF6, ARFGAP1, ARFGAP2, ARFGAP3, ARFIP2, ARHGAP12, ARHGAP17, ARHGAP35, ARHGAP5, ARHGDIA, ARHGEF12, ARHGEF2, ARL6IP4, ARL6IP5, ARPC2, ARPC3, ARPC5, ARRB2, ASCC3, ASIC1, ASMTL, ASNS, ASPH, ASPM, ASPSCR1, ATAD3B, ATE1, ATF6, ATF6B, ATG2B, ATG3, ATG9A, ATIC, ATL2, ATP11C, ATP13A1, ATP13A3, ATP1A1, ATP1B1, ATP1B3, ATP2A2, ATP2B1, ATP2B4, ATP5F1A, ATP5F1B, ATP5F1C, ATP5F1D, ATP5MC2, ATP5MG, ATP5PB, ATP6AP1, ATP6AP2, ATP6V0A1, ATP6V0A2, ATP6V1A, ATP6V1E1, ATP6V1H, ATP7A, ATP7B, ATXN10, ATXN2L, AUP1, AURKAIP1, B3GLCT, BAG3, BAG4, BAIAP2, BAIAP2L1, BASP1, BAZ1B, BCAP29, BCAP31, BCAR1, BCHE, BCL2L13, BCL2L2, BCLAF1, BID, BLTP3B, BLVRB, BMP2K, BMS1, BOLA2, BOP1, BPNT1, BRAF, BRD4, BRI3BP, BRIX1, BROX, BSG, BTD, BTF3, BUB1B, BUB3, BUD31, BZW1, BZW2, C18orf32, C1GALT1C1, C1QBP, C1orf115, C1orf35, C2CD5, C4orf50, C8orf33, CA2, CACYBP, CAD, CADM1, CALCOCO2, CALD1, CALM1, CALR, CALU, CAND1, CANX, CAP1, CAPN1, CAPN7, CAPRIN1, CAPZA1, CAPZA2, CAPZB, CARM1, CARS1, CASK, CASKIN2, CAST, CAT, CBL, CBLB, CBR1, CBS, CBX3, CC2D1A, CCAR1, CCAR2, CCDC124, CCDC134, CCDC43, CCDC47, CCDC50, CCDC6, CCDC71, CCDC8, CCDC86, CCNA2, CCNB1, CCS, CCT2, CCT3, CCT4, CCT5, CCT6A, CCT7, CCT8, CD151, CD276, CD2AP, CD46, CD47, CD63, CD81, CD9, CD99L2, CDC27, CDC34, CDC37, CDC42, CDC42BPA, CDC42EP1, CDC42EP4, CDC50A, CDC5L, CDH2, CDK1, CDK2, CDK4, CDK5, CDK5RAP2, CDK6, CDKN2A, CDS2, CDSN, CDV3, CEBPZ, CEP170B, CEP55, CEP85, CEP97, CERS2, CFL1, CFL2, CHCHD3, CHCHD4, CHD3, CHD4, CHERP, CHID1, CHMP4B, CHMP5, CHORDC1, CHPF, CHPF2, CHTOP, CHUK, CIAPIN1, CISD2, CITED1, CKAP2, CKAP4, CKAP5, CKB, CLASP1, CLASP2, CLCC1, CLIC1, CLIC4, CLINT1, CLNS1A, CLPP, CLPTM1, CLPTM1L, CLTA, CLTB, CLTC, CLUH, CMBL, CMPK1, CMSS1, CNN2, CNN3, CNNM3, CNNM4, CNOT1, CNOT10, CNOT12, CNP, CNPY3, CNPY4, COBLL1, COL18A1, COL4A1, COL4A2, COL6A1, COLGALT1, COPA, COPB1, COPB2, COPG1, COPG2, COPRS, COPS2, COPS3, COPS5, COPZ1, CORO1C, CORO7, COTL1, COX15, COX17, COX4I1, COX5A, COX5B, COXFA4, CPD, CPE, CPNE3, CPNE8, CPOX, CPSF6, CRELD1, CRELD2, CRK, CRKL, CRTAP, CS, CSDE1, CSE1L, CSK, CSNK1G3, CSNK2A1, CSRP2, CSTB, CSTF2, CTNNA1, CTNNAL1, CTNNB1, CTNND1, CTPS1, CTSC, CTTN, CTTNBP2NL, CTU2, CUL1, CUL4B, CXADR, CYB5R3, CYCS, CYFIP1, CYFIP2, CYP1A2, CYP27B1, CYP51A1, DAG1, DARS1, DBN1, DBNL, DCAKD, DCBLD2, DCP1A, DCTN1, DCTN2, DCTPP1, DCUN1D5, DDB1, DDOST, DDX1, DDX17, DDX18, DDX19B, DDX20, DDX21, DDX24, DDX27, DDX39B, DDX3X, DDX42, DDX46, DDX5, DDX50, DDX51, DDX52, DDX54, DDX6, DEK, DENND4C, DENR, DHCR7, DHRS7, DHRS7B, DHX15, DHX30, DHX36, DHX9, DIAPH1, DIAPH3, DIP2B, DIPK1B, DIS3, DKC1, DLAT, DLD, DLG1, DLGAP5, DMD, DNAAF5, DNAJA1, DNAJA2, DNAJB1, DNAJB11, DNAJB12, DNAJC1, DNAJC10, DNAJC16, DNAJC21, DNAJC25, DNAJC3, DNAJC5, DNAJC7, DNAJC9, DNM2, DNMBP, DNMT1, DOCK11, DOCK4, DOCK7, DOK1, DPH5, DPY19L3, DPYSL3, DPYSL5, DRAP1, DRG1, DRG2, DSC2, DSG2, DST, DSTN, DTNA, DUS3L, DUSP9, DUT, DYNC1H1, DYNC1I2, DYNC1LI1, DYNLL1, EBNA1BP2, ECE1, ECH1, ECHS1, EDC3, EDC4, EDEM3, EDF1, EEA1, EEF1B2, EEF1D, EEF1G, EEF2, EFCAB8, EFHD1, EFHD2, EFNB1, EFR3A, EFTUD2, EGFR, EGLN1, EHBP1, EHD1, EHD4, EIF1, EIF1AX, EIF2A, EIF2AK3, EIF2B1, EIF2B2, EIF2S1, EIF2S2, EIF2S3, EIF3A, EIF3B, EIF3C, EIF3D, EIF3E, EIF3F, EIF3G, EIF3H, EIF3J, EIF3K, EIF3L, EIF4A1, EIF4A2, EIF4A3, EIF4B, EIF4G1, EIF4G2, EIF4G3, EIF4H, EIF5, EIF5A, EIF5B, ELAC2, ELAVL1, ELOB, ELP1, ELP2, EMC1, EMC10, EMC4, EMC7, EMD, EML4, ENAH, ENDOD1, ENO1, ENSA, EOGT, EPB41, EPB41L2, EPB41L3, EPB41L5, EPHA2, EPHA7, EPHB4, EPN1, EPPK1, EPRS1, EPS15, EPS15L1, EPS8, ERBB2, ERBIN, ERC1, ERCC2, ERCC6L, ERGIC1, ERH, ERLEC1, ERLIN1, ERLIN2, ERMP1, ERO1A, ERO1B, ERP29, ERP44, ERRFI1, ESD, ESF1, ESYT1, ETF1, ETFA, ETFB, EVPL, EWSR1, EXOC1, EXOC5, EXOC6, EXOSC9, EXT2, EZR, FADS1, FADS2, FADS3, FAF1, FAF2, FAM120A, FAM120B, FAM133B, FAM135A, FAM168A, FAM171A1, FAM3C, FAM47A, FANCD2, FANCI, FAR1, FARP1, FARP2, FARSB, FASN, FAU, FBL, FBLN1, FBN2, FBRSL1, FBXO22, FCHO2, FDFT1, FDPS, FEN1, FERMT2, FHL1, FHOD1, FKBP10, FKBP14, FKBP15, FKBP1A, FKBP2, FKBP3, FKBP4, FKBP5, FKBP7, FKBP8, FKBP9, FLII, FLNA, FLNB, FLNC, FLOT1, FLOT2, FLVCR1, FMR1, FRS2, FSCN1, FTSJ1, FTSJ3, FUBP1, FUCA1, FUCA2, FUNDC2, FUS, FXR1, FXR2, G3BP1, G3BP2, G6PD, GAB1, GABARAPL2, GAK, GALNT13, GALNT2, GALNT7, GANAB, GAPDH, GAPVD1, GAR1, GAREM1, GART, GBA1, GBA3, GBE1, GBF1, GCLC, GCLM, GCN1, GDAP1, GDE1, GDI1, GDI2, GEMIN5, GEN1, GFPT1, GGA1, GGCT, GGCX, GGH, GIGYF2, GIPC1, GJA1, GLA, GLB1, GLCCI1, GLG1, GLMN, GLOD4, GLRX3, GLUD1, GLUL, GMPS, GNA11, GNA13, GNAI1, GNAI2, GNAI3, GNAQ, GNAS, GNB2, GNL1, GNL3, GNL3L, GNPDA1, GNPNAT1, GNS, GOLGA5, GOLGB1, GOLIM4, GOPC, GOT1, GOT2, GPAA1, GPAT4, GPATCH4, GPATCH8, GPC4, GPD2, GPHN, GPHRB, GPI, GPR180, GPR50, GPRIN1, GPS1, GPX4, GPX8, GRB2, GRHPR, GRK6, GSK3A, GSK3B, GSPT1, GSTM3, GSTO1, GSTP1, GTF2I, GTF3C1, GTPBP4, GULP1, GUSB, GYS1, H1-0, H1-10, H1-2, H1-3, H1-4, H1-5, H1-6, H2AC7, H2AZ2, H2BC18, H3C1, H4C1, HACD2, HACD3, HADHA, HADHB, HAL, HARS1, HAT1, HBA1, HBD, HBS1L, HCCS, HCFC1, HDAC2, HDGF, HDGFL2, HDLBP, HEATR1, HEATR6, HELLS, HEXA, HEXB, HGS, HINT1, HIP1R, HK2, HLA-A, HLA-B, HLA-C, HLA-DQB1, HLCS, HM13, HMGA1, HMGB1, HMGB3, HMGCR, HMGCS1, HMOX2, HNRNPA1, HNRNPA2B1, HNRNPA3, HNRNPAB, HNRNPC, HNRNPD, HNRNPDL, HNRNPF, HNRNPH1, HNRNPH3, HNRNPK, HNRNPL, HNRNPM, HNRNPR, HNRNPU, HNRNPUL1, HNRNPUL2, HP1BP3, HPRT1, HS6ST2, HSD17B10, HSD17B11, HSD17B12, HSD17B4, HSP90AA1, HSP90AB1, HSP90B1, HSPA13, HSPA1A, HSPA4, HSPA4L, HSPA5, HSPA8, HSPA9, HSPB1, HSPBP1, HSPD1, HSPE1, HSPH1, HTATSF1, HUWE1, HYOU1, IARS1, IARS2, IDE, IDH1, IDI1, IFNGR1, IFT25, IGF1R, IGF2BP1, IGF2BP2, IGF2BP3, IGF2R, IGSF8, IK, IKBIP, IL17RA, ILF2, ILF3, IMMT, IMPDH2, INPPL1, INTS7, IPO11, IPO4, IPO5, IPO7, IPO8, IPO9, IQGAP1, IQGAP2, IQGAP3, IQSEC1, IRAK1, IRS4, ISOC1, IST1, ITGA4, ITGAV, ITGB1, ITM2B, ITPA, ITPR2, ITSN1, ITSN2, JAK1, JAM3, KARS1, KCTD12, KHDRBS1, KHNYN, KHSRP, KIAA0513, KIAA1549, KIDINS220, KIF11, KIF14, KIF1C, KIF23, KIF3A, KIF5B, KIFBP, KIRREL1, KLC1, KNOP1, KPLCE, KPNA1, KPNA2, KPNA4, KPNB1, KRI1, KRR1, KRTCAP2, KTN1, LAMA4, LAMB1, LAMC1, LAMP1, LAMTOR2, LAP3, LARP1, LARP4, LARP4B, LARS1, LASP1, LATS1, LBR, LCLAT1, LDHA, LDHB, LDLR, LEMD3, LETM1, LETMD1, LGALS3, LIMA1, LIMD1, LIMS1, LIN7A, LIPA, LMAN1, LMAN2, LMAN2L, LMBRD1, LMF2, LMNA, LMNB1, LNPEP, LONP1, LPCAT1, LPP, LRATD2, LRBA, LRCH2, LRCH3, LRIG2, LRPAP1, LRPPRC, LRRC47, LRRC59, LRRFIP1, LRRK2, LSG1, LSM12, LSM14A, LSM2, LSM3, LSM4, LSR, LTA4H, LTN1, LTV1, LUC7L, LUC7L3, LUZP1, LYAR, LYN, LYSMD3, MACF1, MACROH2A1, MACROH2A2, MAD2L1, MAGED2, MAGOHB, MAGT1, MAN2B1, MANF, MAP1B, MAP4, MAP4K5, MAP7D3, MAPK1, MAPKAPK2, MAPRE1, MAPRE2, MARCKS, MARCKSL1, MARK1, MARK2, MAT2A, MATR3, MBTPS1, MCCC1, MCCC2, MCFD2, MCM2, MCM3, MCM4, MCM5, MCM6, MCM7, MCMBP, MCTS1, MDH1, MDH2, MDN1, MEA1, MEAK7, MELK, MEMO1, MESD, METAP1, MFSD1, MGAT2, MGST1, MGST2, MGST3, MIA3, MICALL1, MIF, MIMS2, MINPP1, MITD1, MKI67, MLEC, MMGT1, MOGS, MOSPD2, MOXD1, MPC2, MPDZ, MPG, MPHOSPH10, MPP1, MPP2, MPRIP, MPZL1, MRE11, MRPL20, MRPL35, MRPL36, MRPL41, MRPS14, MRPS18B, MRPS34, MRPS5, MRTO4, MSH2, MSH6, MSMO1, MSN, MT-ATP6, MT-CO2, MT-ND4, MTA2, MTCH1, MTCH2, MTDH, MTFP1, MTFR1L, MTHFD1, MTHFD1L, MTPN, MTR, MTREX, MUCL1, MVB12A, MYBBP1A, MYCBP2, MYDGF, MYG1, MYH10, MYH14, MYH9, MYL12B, MYL6, MYO10, MYO18A, MYO1B, MYO1C, MYO1D, MYO1E, MYO5A, MYO6, NAA10, NAA15, NAA50, NACA, NAGA, NAMPT, NAP1L1, NAP1L4, NARS1, NASP, NAT10, NBPF1, NCAPD2, NCAPD3, NCAPG, NCAPG2, NCAPH, NCBP1, NCCRP1, NCDN, NCK1, NCK2, NCKAP1, NCLN, NCSTN, NDC1, NDC80, NDFIP2, NDRG1, NDST1, NDUFA9, NDUFB10, NDUFB3, NDUFB5, NDUFB6, NDUFS1, NEBL, NECAP1, NECTIN2, NECTIN3, NEDD8, NEFM, NEK9, NENF, NF1, NFATC3, NFKB2, NFX1, NHERF1, NHP2, NIBAN2, NID1, NID2, NIPBL, NKAP, NKAPD1, NKRF, NMD3, NME2, NMT1, NNT, NOC2L, NOC3L, NOL9, NOLC1, NOMO1, NOMO2, NONO, NOP14, NOP2, NOP53, NOP56, NOP58, NOP9, NOTCH2, NPC1, NPEPPS, NPLOC4, NPM1, NRAS, NRDC, NSDHL, NSF, NSFL1C, NSUN2, NT5DC1, NUBP1, NUCB1, NUCB2, NUCLEOLIN, NUDC, NUDT1, NUDT21, NUDT5, NUMA1, NUMB, NUP153, NUP155, NUP205, NUP210, NUP37, NUP58, NUP93, NUS1, OAT, OBSL1, OCLN, ODR4, OGFOD3, OGT, OLA1, ORMDL2, OS9, OSBP, OSTC, OTUB1, OTUD4, OTULIN, OXR1, P3H1, P3H3, P3H4, P4HA1, P4HA2, P4HB, PA2G4, PABPC1, PABPC4, PACSIN2, PAFAH1B1, PAG1, PAICS, PAIP1, PAK4, PALLD, PALM2AKAP2, PALS1, PANK4, PARD3, PARD6B, PARK7, PARL, PARP1, PATL1, PAWR, PBDC1, PC, PCBP1, PCBP2, PCCA, PCDH7, PCDH9, PCM1, PCMT1, PCNA, PCNT, PCNX1, PCSK6, PCYOX1, PCYOX1L, PDAP1, PDCD11, PDCD4, PDCD5, PDCD6IP, PDCL3, PDHA1, PDHB, PDIA3, PDIA4, PDIA5, PDIA6, PDLIM1, PDLIM5, PDPK1, PDS5B, PEAK1, PEBP1, PEF1, PELP1, PES1, PEX19, PEX5, PFAS, PFKL, PFKM, PFKP, PFN1, PFN2, PGAM1, PGAM5, PGAP1, PGD, PGK1, PGLS, PGM1, PGM2, PGM3, PGRMC1, PGRMC2, PHACTR4, PHB1, PHB2, PHF3, PHF5A, PHF8, PHGDH, PHLDB2, PHPT1, PI4KA, PICALM, PIGG, PIGS, PIGT, PIK3C2A, PIK3C2B, PIK3C3, PIK3CB, PIK3R1, PIK3R4, PIN4, PIP, PIP4P1, PIP5K1A, PIP5K1C, PITHD1, PITPNB, PIWIL2, PJA2, PKM, PKN2, PKP2, PKP4, PLAT, PLCG1, PLCH1, PLD3, PLEC, PLEKHA5, PLEKHA7, PLIN3, PLK1, PLOD1, PLOD2, PLOD3, PLS1, PLS3, PLSCR1, PLXNB2, PM20D2, PMM2, PMPCA, PMPCB, PNN, PNO1, PNP, PNPT1, PODXL, PODXL2, POF1B, POGLUT2, POGLUT3, POLA1, POLE3, POLR1C, POLR2A, POLR2B, POLR3G, POM121, POMK, POTEE, PPA1, PPA2, PPAN, PPAT, PPFIA1, PPFIBP1, PPIA, PPIB, PPIC, PPID, PPIF, PPIH, PPIL3, PPIL4, PPL, PPM1B, PPM1G, PPP1CA, PPP1CB, PPP1CC, PPP1R12A, PPP1R14B, PPP1R18, PPP1R2B, PPP1R9A, PPP1R9B, PPP2CA, PPP2R1A, PPP2R2A, PPP2R5D, PPP3CA, PPP3CB, PPP4C, PPP5C, PPP6C, PPP6R3, PRAF2, PRDX1, PRDX2, PRDX3, PRDX4, PRDX5, PRDX6, PREB, PREPL, PRKAR1A, PRKAR2A, PRKCE, PRKCSH, PRKDC, PRMT1, PRMT3, PRMT5, PROS1, PRP4K, PRPF19, PRPF38B, PRPF40A, PRPF6, PRPF8, PRPS1, PRRC2A, PRRC2C, PRSS3, PRXL2A, PSAP, PSAT1, PSEN1, PSIP1, PSMA1, PSMA3, PSMA4, PSMA5, PSMA6, PSMA7, PSMB1, PSMB4, PSMB5, PSMB6, PSMB7, PSMC1, PSMC2, PSMC3, PSMC4, PSMC5, PSMC6, PSMD1, PSMD10, PSMD12, PSMD13, PSMD14, PSMD2, PSMD3, PSMD4, PSMD8, PSME2, PSMF1, PTBP1, PTCD3, PTDSS1, PTDSS2, PTGES3, PTGR2, PTGS2, PTK2, PTK7, PTPN1, PTPN11, PTPN12, PTPN13, PTPN14, PTPN23, PTPRF, PTRH2, PTTG1IP, PUF60, PUM1, PURA, PVR, PXDN, PYGL, QPCTL, R3HDM1, RAB11B, RAB13, RAB14, RAB18, RAB1A, RAB23, RAB2B, RAB35, RAB3C, RAB3GAP2, RAB5C, RAB6A, RAB7A, RAB9A, RAB9B, RABEP1, RABGAP1L, RABGEF1, RABGGTB, RAC1, RACGAP1, RACK1, RAD23B, RAD50, RADX, RAI14, RALA, RALB, RAN, RANBP1, RANBP2, RANGAP1, RAP1A, RAP1B, RAP2B, RAPGEF6, RAPH1, RARS1, RASA1, RB1CC1, RBBP4, RBBP6, RBBP7, RBM10, RBM14, RBM17, RBM22, RBM28, RBM39, RBM4, RBM8A, RBMS1, RBMX, RBSN, RCC1, RCC2, RCN1, RCN2, RDH11, RDH14, RDX, REEP4, REEP5, REL, RELL1, RER1, REV3L, RFC2, RFT1, RHEB, RHOA, RHOB, RHOG, RIF1, RIOK1, RIOK2, RIOK3, RNF11, RNF114, RNH1, RNPS1, RO60, ROBO1, ROCK1, ROCK2, ROR1, RP2, RP9, RPA1, RPA2, RPAP3, RPL10, RPL10A, RPL11, RPL12, RPL13, RPL13A, RPL14, RPL15, RPL17, RPL18, RPL18A, RPL19, RPL21, RPL22, RPL23, RPL23A, RPL24, RPL26, RPL27, RPL27A, RPL28, RPL29, RPL3, RPL30, RPL31, RPL32, RPL34, RPL35, RPL35A, RPL36, RPL36A, RPL37A, RPL39, RPL4, RPL5, RPL6, RPL7, RPL7A, RPL7L1, RPL8, RPL9, RPLP2, RPN1, RPN2, RPS11, RPS12, RPS13, RPS14, RPS15A, RPS16, RPS17, RPS18, RPS19, RPS2, RPS20, RPS23, RPS24, RPS25, RPS26, RPS27A, RPS27L, RPS28, RPS3, RPS3A, RPS4X, RPS5, RPS6, RPS6KA3, RPS7, RPS8, RPS9, RPSA, RPTOR, RRAS2, RRBP1, RRM1, RRP1, RRP12, RRP1B, RRP7A, RRS1, RSL1D1, RSL24D1, RSU1, RTCB, RTN3, RTN4, RTRAF, RUFY1, RUFY3, RUVBL1, RUVBL2, S100A10, S100A11, S100A14, S100A16, SAFB, SAFB2, SAP18, SARNP, SASS6, SBDS, SC5D, SCAF1, SCAF11, SCAMP1, SCAMP2, SCAMP3, SCARB1, SCD, SCD5, SCFD1, SCPEP1, SCRIB, SCRN1, SCRN2, SCRN3, SCYL2, SDC2, SDC4, SDF2, SDF2L1, SDF4, SEC13, SEC16A, SEC22B, SEC23A, SEC23B, SEC23IP, SEC24A, SEC24B, SEC24C, SEC31A, SEC61A1, SEC61B, SEC62, SEC63, SEL1L, SELENOS, SEMA6A, SEMG1, SEMG2, SENP3, SERBP1, SERINC1, SERINC3, SERPINB2, SERPINH1, SET, SF3A1, SF3A3, SF3B1, SF3B2, SF3B3, SF3B4, SFN, SFPQ, SFXN1, SFXN4, SH2D4A, SH3D19, SH3GL1, SH3GLB1, SH3PXD2A, SH3PXD2B, SHB, SHC1, SHMT2, SIGMAR1, SIRPA, SKA3, SKIC3, SKIC8, SKP1, SLC11A2, SLC12A2, SLC12A6, SLC12A7, SLC15A4, SLC16A1, SLC16A10, SLC16A2, SLC19A1, SLC19A2, SLC1A3, SLC1A5, SLC20A1, SLC20A2, SLC25A11, SLC25A3, SLC25A4, SLC25A5, SLC25A6, SLC26A2, SLC27A4, SLC29A1, SLC2A1, SLC30A1, SLC30A6, SLC31A1, SLC33A1, SLC38A1, SLC38A2, SLC39A10, SLC39A14, SLC39A6, SLC39A7, SLC3A2, SLC43A2, SLC4A1AP, SLC4A2, SLC4A3, SLC4A7, SLC5A3, SLC5A6, SLC6A15, SLC6A8, SLC7A1, SLC7A2, SLC7A3, SLC7A5, SLC9A1, SLIT2, SLITRK5, SLK, SMAD2, SMAD5, SMARCA4, SMARCA5, SMARCC1, SMC1A, SMC2, SMC3, SMC4, SMN1, SMU1, SNAP23, SNAP29, SNCA, SND1, SNRNP200, SNRNP40, SNRNP70, SNRPA1, SNRPB, SNRPC, SNRPD2, SNRPD3, SNX1, SNX12, SNX18, SNX2, SNX27, SNX3, SNX4, SNX9, SOD1, SON, SORD, SORT1, SOS1, SOS2, SPAG5, SPAG9, SPART, SPCS1, SPCS2, SPCS3, SPDL1, SPNS1, SPRR1B, SPRR2G, SPTAN1, SPTBN1, SPTBN2, SPTLC1, SPTLC2, SQLE, SQSTM1, SREK1IP1, SRGAP1, SRI, SRM, SRP14, SRP19, SRP54, SRP68, SRP72, SRPK1, SRPK2, SRPRB, SRRM1, SRRM2, SRRT, SRSF1, SRSF11, SRSF2, SRSF6, SRSF7, SS18, SSB, SSBP1, SSR1, SSR3, SSR4, SSRP1, ST13, STAG2, STAM, STAM2, STAT1, STAT3, STAT5A, STAT6, STAU1, STEAP1, STEAP3, STEEP1, STIM1, STIP1, STK10, STK24, STMN1, STOM, STRAP, STRIP1, STRN, STT3A, STT3B, STUB1, STX12, STX5, STX7, STXBP3, SUB1, SUCO, SUGT1, SUMO3, SUN1, SUN2, SUPT16H, SUPT5H, SURF6, SUSD5, SYAP1, SYNCRIP, SYNGR1, SYNGR2, SYNJ1, SYP, SYPL1, TACC1, TACC3, TAF15, TAF1C, TAGLN2, TALDO1, TANC1, TAOK1, TAOK2, TARBP1, TARDBP, TARS1, TAX1BP3, TBC1D10B, TBC1D15, TBC1D4, TBCA, TBCB, TBCE, TBL2, TBL3, TCERG1, TCOF1, TCP1, TCTN3, TECR, TELO2, TES, TEX10, TEX15, TEX264, TFG, TFRC, THOC3, THOP1, THUMPD1, THUMPD3, TICAM2, TIGAR, TIMM50, TIMMDC1, TIPRL, TJP1, TJP2, TK1, TKFC, TKT, TLN1, TM9SF2, TM9SF3, TM9SF4, TMA7, TMBIM1, TMED10, TMED2, TMED4, TMED5, TMED9, TMEM109, TMEM115, TMEM131, TMEM132E, TMEM135, TMEM161B, TMEM164, TMEM165, TMEM201, TMEM205, TMEM214, TMEM230, TMEM263, TMEM33, TMEM38B, TMEM43, TMEM63B, TMEM87A, TMEM97, TMOD3, TMPO, TMT1B, TMTC3, TMX1, TMX2, TMX3, TNIK, TNIP1, TNK2, TNPO1, TOLLIP, TOM1, TOM1L1, TOM1L2, TOMM20, TOMM22, TOMM34, TOMM70, TOP1, TOP2A, TOR1A, TOR1AIP1, TOR1AIP2, TOR1B, TOR3A, TP53, TP53BP1, TP53BP2, TPBG, TPD52, TPD52L2, TPI1, TPM2, TPM3, TPR, TPT1, TPX2, TRA2B, TRAP1, TRIM28, TRIM29, TRIP13, TRIP6, TRMT112, TSG101, TSLIG3A, TSN, TSPAN3, TSPAN6, TSPO, TSR1, TSR3, TTC1, TTC13, TTC17, TTC27, TTC38, TTK, TUBA1B, TUBA1C, TUBA4A, TUBB, TUBB2A, TUBB4B, TUBB6, TUFM, TWF1, TWF2, TXLNA, TXLNG, TXN, TXNDC12, TXNDC15, TXNDC16, TXNDC5, TXNL1, TXNRD1, U2AF1, U2AF2, U2SURP, UAP1, UBA1, UBA2, UBA6, UBAP1, UBAP2, UBAP2L, UBASH3B, UBE2E3, UBE2I, UBE2J1, UBE2K, UBE2L3, UBE2M, UBE2NL, UBE2Q1, UBE2V1, UBE3A, UBE3C, UBL5, UBR4, UBTF, UBXN4, UBXN8, UCHL1, UFC1, UGGT1, UGGT2, UGP2, UGT8, UNC13B, UPF1, UPF3B, UQCC5, UQCR10, UQCRC2, URB1, USO1, USP10, USP13, USP14, USP15, USP19, USP24, USP39, USP47, USP5, USP7, USP8, USP9X, UTP14A, UTP20, UTRN, VAMP3, VANGL1, VAPA, VAPB, VARS1, VAT1, VAV2, VBP1, VCAN, VCL, VCP, VDAC1, VDAC2, VDAC3, VIM, VIPAS39, VKORC1, VPS11, VPS26A, VPS29, VPS35, VPS37A, VPS37B, VPS37C, VPS4A, VPS4B, VPS8, VTA1, VTN, WARS1, WASF1, WASF2, WASF3, WASHC4, WASHC5, WASL, WBP2, WDR1, WDR36, WDR44, WDR48, WDR6, WDR77, WFS1, WIPF2, WLS, WNK1, XPO1, XPOT, XRCC5, XRCC6, XRN1, XRN2, XXYLT1, YAE1, YARS1, YBX1, YBX3, YES1, YKT6, YLPM1, YTHDF3, YWHAB, YWHAE, YWHAG, YWHAH, YWHAQ, YWHAZ, ZC3H15, ZC3H3, ZC3H4, ZC3HAV1, ZCCHC17, ZDHHC5, ZFR, ZFYVE16, ZFYVE9, ZMPSTE24, ZNF143, ZNF326, ZNF598, ZNF706, ZRANB2, ZW10, ZYX
